Paper: PMC3283449
Gene lists read by software from the paper's tables and supplementary files (Rummagene). Names were converted to human gene symbols, whatever the organism studied; row order is not kept.

Column: 1471-2156-13-6-S2.DOCX-0-Gene_Name; 1471-2156-13-6-S3.DOCX-0-Supplement_Table_2_Accuracy_call_rate_of_the_predictive_models_evaluated_on_training_set_and_the_validation_set
Caption: while the remaining are larger, with the largest being 856 KB in size (Figure **2**)  Additional file 2Supplement Table 1. Genes and their Properties  Click here for file
Genes (590): AASDHPPT AATF ABCB9 ABLIM3 ABTB2 ACOX3 ACTL7B ADAM29 ADD2 ADGRG5 ADGRG7 AGPAT3 AGPAT4 AIF1 AIG1 AK7 AKAP7 AKR1B1 AKR1C8 AKR1D1 ALDH1A2 AMPD2 ANAPC5 ANKRD12 AP5M1 APCDD1 APOBEC3F AQP3 ARHGAP42 ARHGEF25 ARL6IP6 ARNT ASAH2 ASL ATG5 ATP2B1 ATP2C1 ATRNL1 B3GLCT B4GALT6 BAG2 BAZ1A BCAP29 BCHE BCL11A BCL2L11 BCL2L15 BDH1 BLMH BOLL BRD7 BRIX1 BRMS1L BTBD1 C15orf40 C1QBP C1orf198 C1orf94 C3orf38 C4orf33 CALML5 CAPNS1 CASP10 CASP7 CBARP CBLB CCBE1 CCDC63 CCK CCKAR CCNDBP1 CCT6B CD1C CD300LB CD46 CD79B CD9 CDC25C CDCA2 CDK18 CDKN2A CENPH CEP15 CEP250 CERS3 CERS4 CERT1 CETN1 CFAP54 CHEK1 CHFR CIDEA CLDN10 CLDN19 CLEC2D CLRN3 CLSPN CMPK1 CNTFR COG7 COLQ COMMD9 COPRS COPS8 COPS9 CRB1 CREB3L2 CREB5 CRELD1 CRNN CRYGA CTDSPL CTSS CXCL13 CYB561A3 CYB561D1 CYP2A13 CYP2C18 CYP3A7 CYP4X1 CYP7B1 DAZAP2 DCLRE1C DCTN5 DDI1 DDX49 DDX50 DGKZ DHRS7B DKK4 DLGAP4 DNAAF4 DNAJC15 DUSP10 DUSP26 EFCAB3 EIF6 ELAVL4 EMCN ENDOG ENKD1 ENTHD1 EPB42 EPN2 EPYC ERCC3 ERG28 ESAM ETS2 ETV5 EXTL1 F2RL1 FADS3 FAM117A FAM117B FAS FASTKD5 FBXL4 FBXO24 FCF1 FFAR4 FGF3 FIBP FOXI1 FSHR FTSJ3 FZD9 GAB2 GABPA GALM GALNT13 GARIN1B GATAD2A GBP6 GDNF GGH GIMAP7 GJA5 GLOD4 GLS2 GMCL1 GNG4 GOPC GPD2 GPR37L1 GPT2 GPX7 GRIA4 GTF2E2 GTF2H5 GTF3C6 GTSF1 GUF1 H2BC11 H2BC17 H2BC5 HAGH HAX1 HEATR9 HFE HIF3A HIGD2A HINT3 HIPK1 HIRA HMCES HMGN4 HNRNPH1 HNRNPK HOGA1 HPDL HRH4 HROB HSCB HSD17B3 HSD3B2 HSP90AA1 HSPA14 HTR7 ICAM4 IFI44 IFNGR2 IFT56 IKZF3 IL15 IL24 IMP3 IMPACT INO80B INSIG1 INVS IRAG2 IRAK4 IRF4 IRF6 JADE2 JOSD1 KAT5 KCNJ11 KCNK12 KCNK13 KIF9 KLHL12 KLHL31 KMT5A KRR1 KRT18 KRT27 LCE1F LCN10 LEO1 LGTN LHX6 LIMK1 LIMK2 LIPJ LONRF2 LPL LRG1 LRRC20 LRRC23 LRRC52 LYPD2 LYPD6 MACROH2A2 MAP3K12 MAPK9 MASP1 MBD1 MCM9 MELK MFAP1 MFSD2A MIGA1 MOV10 MRAP2 MRPL39 MRPS18B MRPS7 MRTFB MSH4 MTERF4 MTFP1 MTMR2 MYB MYO18A NAGLU NCKIPSD NCSTN NEK7 NEU1 NEUROD1 NFIA NFKBIZ NKD1 NMNAT3 NOL6 NOVA1 NPR1 NQO1 NRAS NSUN7 NT5C2 NUDT1 NUDT5 NUDT9 NUFIP1 NUMB OARD1 OBP2B ODC1 OGG1 OLFM1 OPTC OR10J1 OR13A1 OR2D3 OR4D11 OR51B4 OR52H1 OR56A4 OR6C76 OR8A1 OSGIN2 OTULINL OXA1L P2RX2 P3H2 PACS1 PAK1 PAK4 PAQR5 PAWR PAX4 PBK PBX3 PBX4 PCBD1 PCDH10 PCDHGC4 PDE8B PDGFB PDSS1 PDZD8 PF4 PGBD1 PGGHG PHLDA3 PI4K2B PIAS2 PIGL PIGP PIGS PIK3R3 PIP4K2B PLAT PLCD1 PMM2 PODXL2 PON2 POU2AF2 PPAT PPIG PPIP5K2 PPM1J PPP1R13L PPP1R16A PPP2R1B PPP2R5C PPP2R5D PPP4R4 PRG3 PRMT5 PRPF40B PSAT1 PSEN1 PSMB4 PSMB8 PSMD2 PSMD7 PSME2 PSRC1 PTGER3 PTGFR PTGR1 PTPN9 PXDC1 PXYLP1 PYGM QPCT QTMAN R3HDM1 RAB36 RAB38 RAB40B RAD51AP1 RAD54B RALY RAN RARB RBPJ RCL1 RCN2 RDH11 RDH12 RECQL5 REXO2 RFXANK RGS7 RHOH RHOT1 RIC8A RIOK1 RIPK1 RIPK3 RNASE6 RNF113B RNF122 RNF150 RNF25 RNF44 RNMT RPL27A RPS24 RRAS RSRP1 RUNX2 SAMD14 SART3 SCGB2A2 SDF2L1 SDHAF3 SEC11C SEC13 SEC14L3 SERAC1 SERPINA11 SETD2 SF3B6 SFR1 SGCB SGK3 SGPL1 SIAH1 SIMC1 SIRT1 SKAP1 SLAMF8 SLC12A2 SLC16A10 SLC17A3 SLC25A31 SLC25A51 SLC26A2 SLC30A1 SLC30A3 SLC34A2 SLC35B1 SLC35F6 SLC3A2 SLC43A1 SLC44A2 SLC4A1AP SLC66A2 SLCO1A2 SMC5 SNX5 SOCS4 SPATA31G1 SPATA33 SPINK2 SPP2 SPRR2G SPTLC2 SRGAP1 SRPRA SRSF1 SS18L1 ST3GAL3 ST3GAL6 ST6GALNAC3 ST7L STBD1 STK38L STOM STOML1 STX16 STXBP3 STXBP4 SUCO SUN3 SUZ12 SYNGR1 SYNGR2 SYNJ1 SYTL2 TAF11 TAFA3 TAFA4 TARS2 TEX14 THOC6 THRB TIA1 TIMM10B TIMM8B TIPRL TKTL2 TLL1 TMCC1 TMEM101 TMEM106C TMEM177 TMEM182 TMEM225 TMEM63A TMEM67 TMOD2 TMPRSS11D TOMM20L TOP3B TOR1A TOX4 TPGS2 TPM3 TPM4 TPSD1 TRAFD1 TRAPPC2L TRIM2 TRIM3 TRIM33 TRIM55 TRIM62 TRMT5 TRPC4 TSPAN3 TTLL11 TTLL13 TWF2 TXNL1 U2AF1 UAP1 UBE2V1 UGT1A6 ULBP1 UNC50 UPP1 VAMP1 VAMP3 VGF VIM VLDLR VN1R1 VTCN1 VTI1B WFDC3 WFDC5 WNT16 WRAP73 XRCC5 YOD1 ZBTB16 ZBTB26 ZC3H18 ZDHHC6 ZFP2 ZFP69 ZFYVE21 ZKSCAN5 ZMPSTE24 ZMYM5 ZNF213 ZNF26 ZNF264 ZNF32 ZNF329 ZNF396 ZNF474 ZNF521 ZNF555 ZNF571 ZNF576 ZNF583 ZNF616 ZNF625 ZNF689 ZPBP2 ZSCAN2 ZSWIM1
